Paper: PMC4217515
Source: Rummagene, which extracts columns of genes from supplementary tables. Genes are given as human symbols even where the study used another organism, and not in the table's order.

Column: Data_Sheet_1.XLSX-Table_S3-Table_S3_Gene-by-gene_coverage_statistics_are_based_on_n_33
Caption: Click here for additional data file
Genes (169): ADA, AICDA, AIRE, AK2, AP3B1, ASXL1, ATM, BLM, BLNK, BRCA1, BRCA2, BTK, CARD11, CARD9, CASP10, CASP3, CASP8, CD19, CD247, CD28, CD3D, CD3E, CD3G, CD40, CD40LG, CD79A, CD79B, CD80, CD81, CD86, CD8A, CEBPE, CHUK, CORO1A, CTLA4, CXCR4, CYBA, CYBB, DCLRE1C, DNMT3B, DOCK8, ELANE, ERBB2, FADD, FAS, FASLG, FCN3, FERMT3, FOXN1, FOXP3, GATA2, GFI1, H2AX, HAX1, HLA-DRB5, HRAS, ICOS, IFNAR1, IFNAR2, IFNGR1, IFNGR2, IGF1R, IGLL1, IKBKB, IKZF1, IL10, IL12B, IL12RB1, IL12RB2, IL17F, IL17RA, IL21R, IL2RA, IL2RG, IL7R, IRAK4, IRF8, ISG15, ITCH, ITGB2, ITK, JAK1, JAK2, JAK3, KRAS, LAMTOR2, LIG4, LRBA, LYST, MAGT1, MBD4, MLPH, MRE11, MS4A1, MYD88, MYO5A, NBN, NCF2, NCF4, NF1, NFKBIA, NHEJ1, NHP2, NOD2, NOP10, NOTCH1, NOTCH2, NRAS, ORAI1, PGM3, PIK3CD, PIK3R1, PIM1, PNP, PRF1, PRKCD, PTPN11, PTPRC, RAB27A, RAC2, RAD50, RAF1, RAG1, RAG2, RNF168, SH2D1A, SLC35C1, SLC37A4, SMARCAL1, SOS1, SP100, SPINK5, STAT1, STAT2, STAT3, STAT4, STAT5A, STAT5B, STAT6, STIM1, STX11, TAP1, TAP2, TAPBP, TERT, TICAM1, TINF2, TLR3, TMC6, TMC8, TNFRSF13C, TNFRSF1B, TP53, TRAF1, TRAF2, TRAF3, TRAF4, TRAF5, TRAF6, TRAF7, TYK2, UNC13D, UNC93B1, VPS13B, WAS, WIPF1, XIAP, ZAP70, ZBTB24
